Paper: PMC7343870
Source: Rummagene, which extracts columns of genes from supplementary tables. Genes are given as human symbols even where the study used another organism, and not in the table's order.

Column: 41419_2020_Article_2714.nxml--Target_gene
Caption: Ex Taq™ II (Takara Bio). The primers used in qRT-PCR are listed in Table **2**  Primer sequences used for qRT-PCR analysisOCT4KLF4c-MYCSOX2β-ActinSIRT1HK2PKM2LDHAENO1PDHAPDHBPDKCSPFKPACLY
Genes (5): ATM, FOXP3, PKM, SLC2A1, USP13

Column: 41419_2020_Article_2714.nxml--Gene
Caption: Ex Taq™ II (Takara Bio). The primers used in qRT-PCR are listed in Table **2**  Primer sequences used for qRT-PCR analysisOCT4KLF4c-MYCSOX2β-ActinSIRT1HK2PKM2LDHAENO1PDHAPDHBPDKCSPFKPACLY
Genes (13): ACLY, CS, ENO1, HK2, KLF4, LDHA, PDHA1, PDHB, PFKP, PKM, POU5F1, SIRT1, SOX2
